Paper: PMC12654838
Source: Rummagene, which extracts columns of genes from supplementary tables. Genes are given as human symbols even where the study used another organism, and not in the table's order.

Column: materials-18-05253.nxml-Table_3-Unnamed_0
Genes (7): CA1, CA2, CA3, CA4, STAG1, STAG2, STAG3
